Gene lists read by software from the paper's tables and supplementary files (Rummagene). Names were converted to human gene symbols, whatever the organism studied; row order is not kept.

Genes (9): APEX1, DCLRE1C, FANCF, LIG1, MSH3, PMS1, POLE, RPA3, XRCC4
Column: v1.xml-Table_1-Gene_Name

Paper: PMC2997162
